Paper: PMC7684291
Source: Rummagene, which extracts columns of genes from supplementary tables. Genes are given as human symbols even where the study used another organism, and not in the table's order.

Column: 41467_2020_19743_MOESM7_ESM.xlsx-fibro_sitelvl_overlaps-first_gene
Caption: 933 succinylated lysine (SuK) residues distributed across 366 proteins (Fig. 2b, c, Supplementary Data **4**)  Supplementary Data 4
Genes (351): ABCB10, ABCB7, ABHD10, ACAA2, ACAD8, ACAD9, ACADM, ACADVL, ACAT1, ACO2, ACOT1, ACOT13, ACOT2, ACOT9, ACTA1, ACTBL2, ACTC1, ACTN1, ACTN4, ACTR2, ADH5, AFG3L2, AK2, AK3, AK4, AKR1B1, AKR7A2, ALDH18A1, ALDH1B1, ALDH1L2, ALDH2, ALDH6A1, ALDH7A1, ALDH9A1, ALDOA, ANPEP, ANXA1, ANXA2, ANXA5, ANXA6, ARHGDIA, ARPC2, ATAD3A, ATP5F1A, ATP5F1B, ATP5F1C, ATP5F1D, ATP5MG, ATP5PB, ATP5PD, ATP5PF, ATP5PO, BCAT2, BCKDHA, BCKDHB, BPNT1, BSG, CAD, CALD1, CALR, CALU, CANX, CAP1, CAPZB, CARS2, CAVIN1, CBR1, CCT3, CCT6A, CCT7, CCT8, CD59, CDC42, CFL1, CFL2, CKAP4, CLIC1, CLTC, CNP, COL6A3, COX4I1, COX5B, CPT2, CRYZ, CS, CSTB, CYB5R3, CYCS, D2HGDH, DAP3, DECR1, DES, DLAT, DLD, DLST, DSTN, ECH1, ECHDC1, ECHS1, ECI2, EEF1A1, EEF1G, EEF2, EHD1, EHD3, EHD4, EIF5A, ENO1, ERI3, ERLIN1, ETFA, ETHE1, EZR, FAHD1, FDPS, FH, FKBP2, FKBP9, FLNA, FLNC, FSCN1, GALM, GANAB, GAPDH, GATD3, GBE1, GFM1, GFM2, GLS, GLUD1, GOT2, GPD2, GSN, GSR, GSTK1, GSTZ1, H4C1, HADH, HADHA, HADHB, HARS2, HDHD5, HIBADH, HMGB1, HMGB2, HSD17B10, HSDL2, HSP90AA1, HSP90AB1, HSP90B1, HSPA2, HSPA4, HSPA5, HSPA8, HSPA9, HSPB1, HSPD1, HSPE1, IARS2, IDH2, IDH3A, IFIT1, IQGAP1, ISG15, IVD, KRT8, LACTB, LAP3, LDHA, LDHB, LGALS1, LMAN1, LMNA, LMNB1, LMNB2, LONP1, LYPLA1, MCCC1, MCCC2, MDH1, MDH2, ME2, ME3, MGST1, MRPL12, MRPL58, MRPS22, MSN, MTHFD1L, MTHFD2, MYDGF, MYH10, MYH11, MYH14, MYH9, NAMPT, NDUFA10, NDUFA5, NDUFA7, NDUFA9, NDUFS1, NDUFV1, NDUFV2, NFS1, NIBAN2, NIPSNAP1, NIPSNAP2, NME1, NME2, NNMT, NNT, NQO1, NT5DC2, NT5E, NTPCR, OAT, OGDH, OXCT1, P4HA1, P4HB, PAFAH1B2, PAICS, PC, PCCA, PCCB, PCK2, PDHA1, PDIA3, PDIA4, PDIA5, PDIA6, PDPR, PFKP, PFN1, PGAM1, PGD, PGK1, PHB1, PHB2, PITRM1, PKM, PLEC, PMPCB, PNPT1, POTEE, POTEF, POTEJ, PPA2, PPIA, PPIB, PPIF, PRDX1, PRDX3, PRDX5, PRDX6, PRKCSH, PSAT1, PSMA3, PSMD3, PTRHD1, RACK1, RAN, RDX, RECQL, REXO2, RIDA, RPL11, RPL27A, RPL3, RPL6, RPL7A, RPL8, RPN1, RPS13, RPS14, RPS18, RPS2, RPS25, RPS27A, RPSA, RTCB, S100A4, S100A6, SARS2, SCO1, SDHA, SDHB, SERPINH1, SFXN3, SHMT2, SLC25A1, SLC25A11, SLC25A12, SLC25A22, SLC25A24, SLC25A3, SLC25A4, SLC25A5, SLC25A6, SOD2, SQOR, SSBP1, STAT1, STOML2, SUCLG1, SUCLG2, SUPV3L1, TACO1, TAGLN2, TCP1, TIMM44, TKT, TMSB10, TNPO1, TNPO2, TPI1, TPM4, TRAP1, TUBA1A, TUBA1C, TUBA4A, TUBAL3, TUBB, TUBB2A, TUBB3, TUBB4A, TUBB4B, TUBB6, TUBB8, TUFM, TXN, TXNDC5, UCHL1, UGGT1, UQCRB, UQCRC2, UQCRH, VCL, VDAC1, VDAC2, VDAC3, VIM, WARS2, WDR1, XPNPEP3, YARS2, YWHAB, YWHAG, YWHAH, YWHAQ, YWHAZ

Column: 41467_2020_19743_MOESM9_ESM.xlsx-sites_overlap_sorted-genes
Caption: of succinylation sites per protein were correlated between both conditions (r2 = 0.54, p-value= 2.2e-1**6**)  Supplementary Data 6
Genes (102): ABCB7, ACAA2, ACADVL, ACAT1, ACO2, ACOT9, ACTN4, AFG3L2, AK4, ALDH18A1, ALDOA, CAD, CALR, CCT3, CCT7, CDC42, CFL1, CLTC, CS, DECR1, DLAT, DLD, DLST, ECH1, ECHDC1, ECI2, EEF1A1, EEF2, ENO1, ETFA, FH, FKBP2, FLNA, FSCN1, GAPDH, GLS, GLUD1, GOT2, HADH, HADHA, HADHB, HARS2, HIBADH, HMGB1, HSP90AA1, HSP90B1, HSPA4, HSPA5, HSPA8, HSPA9, HSPD1, HSPE1, IARS2, IDH2, IDH3A, LACTB, LAP3, LMNA, MDH1, MDH2, MSN, MYH9, NDUFS1, NNT, OAT, OXCT1, P4HA1, P4HB, PCCA, PCK2, PDIA3, PGAM1, PGK1, PHB1, PITRM1, PKM, PNPT1, PPIA, PPIB, PPIF, PRDX1, RACK1, RAN, RPL27A, RPL6, RPN1, RPS13, S100A6, SDHA, SERPINH1, SLC25A24, SLC25A3, SLC25A5, SOD2, SUCLG1, TCP1, TPI1, TXN, UQCRC2, VDAC1, VIM, WDR1

Column: 41467_2020_19743_MOESM6_ESM.xlsx-Candidates_myo_Q_0_05-Unnamed_14; 41467_2020_19743_MOESM6_ESM.xlsx-Candidates_myo_all-Genes
Caption: protein-level changes resulting from SCL deficiency (Supplementary Data 2 for fibroblasts and Supplementary Data **3**)  Supplementary Data 3
Genes (2281): A1BG, A2M, AACS, AAK1, AARS1, ABCB1, ABCD3, ABCE1, ABCF1, ABCF2, ABHD10, ABHD14B, ABT1, ACAA1, ACAA2, ACACA, ACAD9, ACADM, ACADVL, ACAP1, ACAT1, ACAT2, ACBD3, ACD, ACLY, ACO1, ACO2, ACOT1, ACOT13, ACOT2, ACOT7, ACOT9, ACOX1, ACP1, ACSL1, ACSL3, ACSL4, ACTA2, ACTBL2, ACTC1, ACTL6A, ACTN1, ACTN2, ACTN4, ACTR1A, ACTR1B, ACTR2, ACTR3, ADAM10, ADD1, ADD3, ADH5, ADK, ADNP, ADRM1, ADSL, ADSS2, AFDN, AFG3L2, AGPAT5, AGPS, AGR3, AGTRAP, AHCY, AHNAK, AHNAK2, AHSA1, AIFM1, AIMP1, AIMP2, AIP, AK1, AK2, AK3, AK4, AKAP12, AKAP13, AKAP9, AKR1A1, AKR1B1, AKR1C1, AKR1C3, AKR7A2, AKT1, ALB, ALDH16A1, ALDH18A1, ALDH1A1, ALDH1A2, ALDH1B1, ALDH1L1, ALDH1L2, ALDH2, ALDH3A2, ALDH4A1, ALDH7A1, ALDH9A1, ALDOA, ALDOB, ALDOC, ALPL, ALYREF, ANAPC1, ANKFY1, ANO10, ANP32A, ANP32B, ANP32E, ANPEP, ANXA1, ANXA11, ANXA2, ANXA4, ANXA5, ANXA6, ANXA7, AP1B1, AP1G1, AP1M1, AP2A1, AP2A2, AP2B1, AP2M1, AP2S1, AP3B1, AP3D1, APEH, APEX1, API5, APMAP, APOA4, APOE, APOL2, APP, APRT, ARAP2, ARCN1, ARF4, ARFGAP1, ARHGAP1, ARHGAP23, ARHGDIA, ARHGEF16, ARHGEF17, ARHGEF2, ARL1, ARL2, ARL3, ARL6IP5, ARL8A, ARL8B, ARMC6, ARMCX3, ARPC1A, ARPC1B, ARPC2, ARPC3, ARPC4, ARPC5, ARPC5L, ARSA, ARSB, ASAH1, ASCC3, ASNS, ASPH, ASS1, ATAD3A, ATAD3B, ATG3, ATG7, ATIC, ATL3, ATOX1, ATP1A1, ATP1B3, ATP2A2, ATP2A3, ATP2B1, ATP5F1A, ATP5F1B, ATP5F1C, ATP5F1D, ATP5ME, ATP5MF, ATP5MG, ATP5MJ, ATP5PB, ATP5PD, ATP5PF, ATP5PO, ATP6V0A1, ATP6V0D1, ATP6V1A, ATP6V1B2, ATP6V1E1, ATP6V1G1, ATXN10, ATXN2, ATXN2L, AVEN, B2M, BABAM2, BACC1, BAG2, BAG3, BANF1, BASP1, BAX, BBOX1, BCAM, BCAP31, BCAT1, BCCIP, BCLAF1, BCR, BET1, BGN, BICD2, BIN1, BKGD, BLM, BLMH, BLVRA, BLVRB, BOLA2, BPIFB3, BPNT1, BRAT1, BROX, BSDC1, BSG, BTF3, BTF3L4, BUB3, BZW1, BZW2, C11orf68, C12orf57, C1QBP, C1S, C5, CAB39, CABP7, CACTIN, CACYBP, CAD, CALB2, CALCOCO1, CALCOCO2, CALD1, CALM1, CALR, CALU, CAMK2D, CAND1, CANX, CAP1, CAP2, CAPG, CAPN1, CAPN2, CAPNS1, CAPRIN1, CAPZA1, CAPZA2, CAPZB, CARM1, CARMIL1, CARS1, CASP12, CASP3, CASP6, CAST, CAT, CAV1, CAVIN1, CAVIN2, CAVIN3, CBR1, CBR3, CBS, CBX3, CBX5, CCAR2, CCDC124, CCDC50, CCDC85B, CCDC85C, CCN1, CCN2, CCT2, CCT3, CCT4, CCT5, CCT6A, CCT6B, CCT7, CCT8, CD151, CD44, CD47, CD55, CD59, CD81, CD99, CDC37, CDC42, CDC73, CDH13, CDH2, CDK12, CDK17, CDK18, CDK5RAP3, CDKN2A, CDO1, CDV3, CELF1, CELF2, CENPF, CEP135, CERT1, CFAP20, CFH, CFI, CFL1, CFL2, CGN, CHAMP1, CHCHD2, CHCHD3, CHDH, CHID1, CHMP2A, CHMP4A, CHMP4B, CHORDC1, CHRAC1, CHTOP, CIAPIN1, CIRBP, CISD1, CKAP4, CKB, CKM, CLEC3B, CLIC1, CLIC4, CLNS1A, CLPTM1, CLTA, CLTB, CLTC, CMPK1, CMTR1, CNBP, CNDP2, CNN1, CNN2, CNN3, CNOT1, CNOT12, CNOT2, CNP, CNPY2, COA3, COL18A1, COL1A1, COL1A2, COL3A1, COL4A1, COL5A1, COL5A2, COL6A1, COL6A2, COL6A3, COLGALT1, COMMD1, COMMD6, COMT, COPA, COPB1, COPB2, COPE, COPG1, COPG2, COPS2, COPS4, COPS6, COPS7A, COPS8, COPZ1, COQ6, COQ9, CORO1B, CORO1C, COTL1, COX4I1, COX5A, COX5B, COX6B1, COX6C, COX7A2, COX7C, COXFA4, CPN2, CPNE1, CPNE3, CPOX, CPQ, CPSF1, CPSF2, CPSF3, CPSF6, CPT2, CRABP2, CRELD1, CRELD2, CRIP1, CRIP2, CRNKL1, CROCC, CRTAP, CRYZ, CS, CSDE1, CSE1L, CSNK2B, CSRP1, CSRP2, CSTB, CSTF1, CSTF2, CSTF3, CTBP1, CTBP2, CTHRC1, CTNNA1, CTNNB1, CTNND1, CTPS1, CTSA, CTSB, CTSC, CTSD, CTSH, CTSL, CTSZ, CTTN, CUL1, CUL3, CUL5, CUTA, CYB5B, CYB5R1, CYB5R3, CYBC1, CYC1, CYCS, CYFIP1, CYFIP2, CYGB, CYLD, CZIB, DAD1, DARS1, DAZAP1, DBN1, DBNL, DBT, DCLK1, DCTD, DCTN1, DCTN2, DCTN4, DCTPP1, DDAH2, DDB1, DDB2, DDOST, DDRGK1, DDT, DDX1, DDX10, DDX17, DDX18, DDX21, DDX39A, DDX39B, DDX3X, DDX3Y, DDX46, DDX47, DDX49, DDX5, DDX50, DDX54, DDX59, DDX6, DECR1, DEGS1, DEK, DENND4A, DENR, DERL1, DES, DGLUCY, DHCR24, DHCR7, DHRS4, DHRS7, DHTKD1, DHX15, DHX57, DHX9, DIABLO, DIAPH1, DKC1, DLAT, DLC1, DLD, DLST, DNAJA1, DNAJB1, DNAJB11, DNAJB4, DNAJC10, DNAJC11, DNAJC13, DNAJC17, DNAJC19, DNAJC3, DNAJC8, DNAJC9, DNASE2, DNM1L, DNM2, DNPEP, DNPH1, DOCK10, DOCK2, DOCK9, DOK3, DPM1, DPP3, DPP7, DPP9, DPY30, DPYSL2, DPYSL3, DR1, DRG1, DSC2, DSG2, DSP, DST, DSTN, DTD1, DTYMK, DUT, DYNC1H1, DYNC1I2, DYNC1LI1, DYNC1LI2, DYNLL1, DYNLRB1, DYNLT1, DYRK1A, DYSF, EBNA1BP2, ECH1, ECHDC1, ECHS1, ECI1, ECI2, ECPAS, EDC4, EDEM3, EDF1, EEA1, EEF1A1, EEF1A2, EEF1B2, EEF1D, EEF1E1, EEF1G, EEF2, EFTUD2, EGF, EHD1, EHD2, EHD4, EHHADH, EIF1AX, EIF2A, EIF2AK2, EIF2B1, EIF2B4, EIF2S1, EIF2S2, EIF2S3, EIF2S3B, EIF3A, EIF3B, EIF3C, EIF3D, EIF3E, EIF3F, EIF3H, EIF3I, EIF3J, EIF3K, EIF3L, EIF4A1, EIF4A2, EIF4A3, EIF4B, EIF4E, EIF4G1, EIF4G2, EIF4H, EIF5, EIF5A, EIF5B, EIF6, EIPR1, ELAVL1, ELOB, ELOC, ELOVL1, EMC1, EMC10, EMC2, EMC7, EMD, EMG1, EML4, ENAH, ENG, ENO1, ENO2, ENO3, EPB41, EPB41L2, EPB41L3, EPHX1, EPPK1, EPRS1, EPS8, ERAP1, ERGIC1, ERH, ERLIN2, ERO1A, ERP29, ERP44, ESD, ESYT1, ESYT2, ETF1, ETFA, ETFB, ETFDH, ETHE1, EVL, EVPL, EWSR1, EXOC1, EXOC4, EXOC7, EXOSC4, EXOSC6, EZR, F11, F13A1, F9, FAAP100, FABP3, FABP5, FADS2, FAH, FAHD1, FAM114A1, FAM114A2, FAM120A, FAM177A1, FAM3C, FANCB, FAP, FARSA, FARSB, FASN, FASTKD4, FAU, FBL, FBLIM1, FBLL1, FBN1, FCSK, FDFT1, FDPS, FDXR, FECH, FERMT2, FGB, FGF2, FH, FHL1, FHL2, FHL3, FIS1, FKBP10, FKBP1A, FKBP2, FKBP3, FKBP4, FKBP5, FKBP7, FKBP8, FKBP9, FLII, FLNA, FLNB, FLNC, FN1, FNDC3B, FNTA, FOXJ3, FRYL, FSCN1, FSTL1, FTL, FTO, FUBP1, FUBP3, FUNDC1, FUS, FXR1, FXR2, G3BP1, G3BP2, G6PD, GAA, GALE, GALK1, GALM, GALNT2, GALNT7, GANAB, GAPDH, GART, GATD1, GATD3, GBA1, GBE1, GBP1, GC, GCDH, GCLM, GCN1, GCSH, GDI1, GDI2, GET3, GFPT1, GFUS, GGA2, GGPS1, GINS3, GIT2, GLB1, GLG1, GLIPR2, GLO1, GLOD4, GLRX, GLRX3, GLS, GLUD1, GMEB1, GMPPB, GMPR2, GMPS, GNA11, GNAI2, GNAS, GNB1, GNB2, GNG12, GNL3, GNPNAT1, GNS, GOLGA1, GOLPH3, GOLPH3L, GON7, GOPC, GORASP2, GOSR2, GOT1, GOT2, GP2, GPC1, GPD1, GPD1L, GPD2, GPHN, GPI, GPN1, GPNMB, GPS1, GPX1, GPX7, GPX8, GRHPR, GRN, GRPEL1, GRSF1, GSDMD, GSDME, GSN, GSPT1, GSPT2, GSR, GSS, GSTK1, GSTM3, GSTO1, GSTP1, GTF2I, GTF3C1, GUK1, GYS1, H1-5, H3-3A, H3C1, H3C15, H4C1, HACD3, HACL2, HADH, HADHA, HADHB, HARS1, HAT1, HAUS3, HBA1, HBB, HCCS, HDAC2, HDAC5, HDAC7, HDGF, HDHD5, HDLBP, HEATR1, HEBP1, HEXA, HEXB, HGFAC, HGS, HIBADH, HIBCH, HINT1, HIP1R, HK1, HK2, HLA-A, HLA-B, HLA-C, HLTF, HM13, HMGA1, HMGA2, HMGB1, HMGB2, HMGB3, HMGCL, HMGCS1, HMOX1, HMOX2, HNRNPA0, HNRNPA1, HNRNPA2B1, HNRNPA3, HNRNPAB, HNRNPC, HNRNPD, HNRNPDL, HNRNPF, HNRNPH1, HNRNPH2, HNRNPH3, HNRNPK, HNRNPL, HNRNPM, HNRNPR, HNRNPU, HNRNPUL1, HNRNPUL2, HP1BP3, HPRT1, HSD17B10, HSD17B12, HSD17B4, HSDL2, HSP90AA1, HSP90AB1, HSP90B1, HSPA1L, HSPA2, HSPA4, HSPA4L, HSPA5, HSPA6, HSPA8, HSPA9, HSPB1, HSPB6, HSPD1, HSPE1, HSPG2, HSPH1, HUWE1, HYOU1, IARS1, IARS2, IDH1, IDH2, IDH3A, IDH3B, IDI1, IFI16, IFIT3, IGF2, IGF2BP1, IGF2BP2, IGF2BP3, IGF2R, IGFBP7, IKBIP, ILF2, ILF3, ILK, IMMT, IMPDH2, IPO13, IPO5, IPO7, IQGAP1, IQGAP2, IRGQ, IRS2, IRS4, ISCU, ISG15, ISOC2, ITGA1, ITGA3, ITGA4, ITGA5, ITGA6, ITGAV, ITGB1, ITGB3, ITM2B, ITPRID2, ITSN2, IVD, IWS1, JADE1, JAG1, JMJD1C, JPT1, KANK2, KARS1, KATNAL2, KCTD12, KDM6A, KGD4, KHDRBS1, KHSRP, KIAA0586, KIAA2013, KIF18B, KIF5B, KIF5C, KIFBP, KLC1, KPNA2, KPNA3, KPNA4, KPNA6, KPNB1, KRT14, KRT18, KRT2, KRT33B, KRT5, KRT7, KRT9, KTN1, KYAT3, L3MBTL3, LACC1, LACTB, LAMA5, LAMB1, LAMB2, LAMC1, LAMP1, LAMTOR1, LAMTOR2, LAMTOR3, LAMTOR5, LAP3, LARP1, LARP7, LARS1, LASP1, LDHA, LDHAL6B, LDHB, LDLR, LEMD2, LETM1, LGALS1, LGALS3, LGMN, LIMA1, LIMS1, LIN7C, LLGL2, LMAN1, LMAN2, LMCD1, LMNA, LMNB1, LMNB2, LMO7, LONP1, LOXL2, LPP, LRBA, LRP1, LRPAP1, LRPPRC, LRRC40, LRRC47, LRRC59, LRRFIP2, LSG1, LSM2, LSM3, LSM6, LSM7, LSS, LTA4H, LTBP2, LTF, LUC7L2, LUM, LYPLA1, M6PR, MACF1, MACROH2A1, MACROH2A2, MAGEC1, MAGT1, MANF, MAP1A, MAP1B, MAP2K2, MAP3K2, MAP3K21, MAP4, MAP7D1, MAPK1, MAPK15, MAPK3, MAPRE1, MAPRE2, MAPRE3, MARCKS, MARCKSL1, MAST2, MAT2A, MAT2B, MATR3, MAU2, MBD3, MCCC1, MCCC2, MCM2, MCM3, MCM5, MCM6, MCM7, MCTS1, MDH1, MDH2, MDN1, ME1, MELK, MELTF, MEMO1, MESD, METAP1, METAP2, MFGE8, MGST1, MGST3, MIA3, MICAL1, MICALL1, MICOS13, MIF, MIX23, MLEC, MMAB, MME, MMGT1, MMP14, MMS19, MOB4, MOGS, MOS, MPC2, MPRIP, MRC2, MRI1, MRPL1, MRPL11, MRPL12, MRPL13, MRPL15, MRPL17, MRPL18, MRPL19, MRPL23, MRPL24, MRPL37, MRPL39, MRPL41, MRPL43, MRPL46, MRPL54, MRPL9, MRPS2, MRPS22, MRPS23, MRPS25, MRPS31, MRPS35, MRTO4, MSN, MT-ATP6, MT-CO2, MT2A, MTA2, MTA3, MTAP, MTCH1, MTCH2, MTDH, MTHFD1, MTHFD1L, MTHFD2, MTOR, MTPN, MTSS1, MTX2, MVD, MVK, MVP, MX1, MXRA7, MYADM, MYBPH, MYCBP2, MYDGF, MYG1, MYH10, MYH11, MYH14, MYH3, MYH6, MYH9, MYL1, MYL11, MYL4, MYL6, MYL6B, MYL9, MYLK, MYO18A, MYO1B, MYO1C, MYO3B, MYO6, MYOF, NAA10, NAA15, NAA50, NACA, NADK, NAGK, NAMPT, NANS, NAP1L1, NAP1L4, NAPA, NAPRT, NARS1, NASP, NAXE, NBN, NCAM1, NCBP1, NCDN, NCKAP1, NCLN, NCOA5, NCSTN, NDRG1, NDUFA10, NDUFA12, NDUFA2, NDUFA5, NDUFA6, NDUFA7, NDUFA8, NDUFA9, NDUFB1, NDUFB10, NDUFB2, NDUFB3, NDUFB4, NDUFB7, NDUFB8, NDUFB9, NDUFS1, NDUFS2, NDUFS3, NDUFS4, NDUFS5, NDUFS6, NDUFS7, NDUFS8, NDUFV1, NDUFV2, NECTIN2, NEDD8, NENF, NES, NEXN, NF1, NHLRC2, NHP2, NIBAN2, NID2, NIPSNAP1, NIPSNAP3A, NIT1, NIT2, NLN, NLRP3, NME1, NME2, NMT1, NNMT, NNT, NOC4L, NOL11, NOLC1, NONO, NOP10, NOP2, NOP56, NOP58, NPC2, NPEPPS, NPLOC4, NPM1, NPM3, NQO1, NRBP1, NRDC, NRIP2, NSDHL, NSF, NSFL1C, NSUN2, NT5C, NT5E, NUCB1, NUCLEOLIN, NUDC, NUDCD1, NUDCD2, NUDCD3, NUDT2, NUDT21, NUDT5, NUMA1, NUP107, NUP133, NUP160, NUP205, NUP210, NUP35, NUP54, NUP85, NUP88, NUP93, NUTF2, OARD1, OAT, OCIAD1, OGA, OGDH, OGT, OLA1, OPA1, OSTC, OSTF1, OTUB1, OXCT1, P3H1, P3H3, P4HA1, P4HA2, P4HB, PA2G4, PABPC1, PABPC4, PABPN1, PACSIN2, PADI1, PAFAH1B1, PAFAH1B2, PAFAH1B3, PAICS, PAIP1, PALLD, PANK4, PAPSS1, PAPSS2, PARK7, PARN, PARP1, PARP4, PARVA, PATJ, PBDC1, PBXIP1, PC, PCBP1, PCBP2, PCBP3, PCK1, PCK2, PCMT1, PCNA, PCNP, PCYOX1, PDAP1, PDCD10, PDCD5, PDCD6, PDCD6IP, PDGFRB, PDHA1, PDHB, PDIA3, PDIA4, PDIA5, PDIA6, PDLIM1, PDLIM2, PDLIM3, PDLIM4, PDLIM5, PDLIM7, PDP1, PDS5A, PDXK, PDZD11, PEA15, PEBP1, PELP1, PEPD, PEX7, PFAS, PFDN1, PFDN2, PFDN4, PFDN5, PFDN6, PFKL, PFKP, PFN1, PFN2, PGAM1, PGAM5, PGD, PGK1, PGLS, PGM1, PGM2, PGM3, PGP, PGRMC1, PGRMC2, PHB1, PHB2, PHF5A, PHGDH, PHLDA1, PHLDB1, PHLPP1, PHPT1, PICALM, PIGS, PIK3C2A, PIN1, PIN4, PIP4K2C, PITPNA, PITPNB, PITRM1, PKM, PKP1, PLA2G4A, PLBD2, PLCH1, PLD3, PLEC, PLEKHA3, PLEKHG3, PLGRKT, PLIN3, PLOD1, PLOD2, PLOD3, PLP2, PLPBP, PLPP6, PLS3, PLXNB2, PML, PMM2, PMPCA, PMPCB, PNN, PNP, PNPO, PNPT1, POFUT1, POLD1, POLR1A, POLR1B, PON2, POR, POSTN, POTEE, POTEF, POTEJ, PPA1, PPA2, PPIA, PPIB, PPIC, PPID, PPIF, PPIH, PPIL1, PPIL3, PPM1G, PPME1, PPP1CA, PPP1CB, PPP1CC, PPP1R12A, PPP1R13L, PPP1R14B, PPP1R18, PPP2CB, PPP2R1A, PPP2R5D, PPP5C, PPT1, PQBP1, PRAF2, PRAM1, PRDX1, PRDX2, PRDX3, PRDX4, PRDX5, PRDX6, PREP, PRKAA2, PRKACA, PRKAR1A, PRKAR2A, PRKCSH, PRKDC, PRKRA, PRMT1, PRMT5, PRPF19, PRPF31, PRPF40A, PRPF8, PRRC1, PRTFDC1, PSAP, PSAT1, PSIP1, PSMA1, PSMA2, PSMA3, PSMA4, PSMA5, PSMA6, PSMA7, PSMB1, PSMB2, PSMB3, PSMB4, PSMB5, PSMB6, PSMB7, PSMC1, PSMC2, PSMC3, PSMC4, PSMC5, PSMC6, PSMD1, PSMD11, PSMD12, PSMD13, PSMD14, PSMD2, PSMD3, PSMD4, PSMD5, PSMD6, PSMD7, PSMD8, PSMD9, PSME1, PSME2, PSME3, PSPH, PTBP1, PTBP2, PTBP3, PTCD3, PTGES3, PTGR1, PTGR2, PTK2, PTK7, PTMS, PTPN11, PTPRE, PTRH2, PTTG1IP, PUF60, PURB, PUS7, PVR, PWP1, PXDN, PXN, PYCR1, PYCR2, PYGB, PYGL, PYGM, PZP, QKI, QNG1, QRSL1, QTRT2, RAB10, RAB11B, RAB13, RAB14, RAB15, RAB18, RAB1A, RAB1B, RAB21, RAB23, RAB27A, RAB2A, RAB32, RAB33B, RAB35, RAB4A, RAB5C, RAB6A, RAB6C, RAB7A, RAB8A, RAB8B, RABAC1, RABL3, RAC1, RACK1, RAD23B, RAI14, RALA, RALY, RALYL, RAN, RANBP1, RANBP2, RANGAP1, RAP1B, RAP1GDS1, RARS1, RASA3, RASAL2, RBBP4, RBBP7, RBM12, RBM14, RBM19, RBM25, RBM3, RBM39, RBM47, RBM8A, RBMX, RBP1, RCC1, RCC2, RCL1, RCN1, RCN3, RDH11, RDX, RECQL, REEP5, RELA, RER1, RETSAT, REXO2, RFX5, RHEB, RHOA, RHOC, RHOG, RHOT1, RIC8B, RICTOR, RIN2, RIPK2, RMDN1, RNASEL, RNASET2, RNF181, RNF213, RNF7, RNH1, RNPEP, RNPS1, RO60, RPA1, RPA2, RPA3, RPF2, RPL10, RPL10A, RPL11, RPL12, RPL13, RPL13A, RPL14, RPL15, RPL17, RPL18, RPL18A, RPL19, RPL21, RPL22, RPL22L1, RPL23, RPL23A, RPL24, RPL27, RPL27A, RPL28, RPL29, RPL3, RPL30, RPL31, RPL32, RPL34, RPL35, RPL35A, RPL36, RPL37A, RPL38, RPL4, RPL5, RPL6, RPL7, RPL7A, RPL8, RPL9, RPLP0, RPLP1, RPLP2, RPN1, RPN2, RPS10, RPS11, RPS12, RPS13, RPS14, RPS15, RPS15A, RPS16, RPS18, RPS19, RPS2, RPS20, RPS21, RPS23, RPS24, RPS25, RPS26, RPS27, RPS27A, RPS28, RPS29, RPS3, RPS3A, RPS4X, RPS4Y1, RPS5, RPS6, RPS6KA4, RPS7, RPS8, RPS9, RPSA, RRAGA, RRAS2, RRBP1, RRM1, RRP12, RRP9, RSL1D1, RSU1, RTCA, RTCB, RTN3, RTN4, RTRAF, RUFY1, RUVBL1, RUVBL2, RXRB, S100A10, S100A11, S100A13, S100A16, S100A4, S100A6, SAAL1, SAE1, SAFB, SAFB2, SAMHD1, SAMM50, SAP130, SAR1A, SAR1B, SARNP, SARS2, SART1, SART3, SATB2, SBDS, SCAMP2, SCAMP3, SCAMP4, SCARB2, SCCPDH, SCD, SCFD1, SCFD2, SCG2, SCO1, SCP2, SCRIB, SCRN1, SCRN3, SDCBP, SDF2, SDF2L1, SDF4, SDHA, SDHB, SDSL, SEC13, SEC14L2, SEC16A, SEC22B, SEC23A, SEC23B, SEC23IP, SEC24B, SEC24C, SEC24D, SEC31A, SEC61A1, SEC61B, SEC62, SENP3, SERBP1, SERPINB6, SERPINB7, SERPINB9, SERPINC1, SERPINF1, SERPINH1, SET, SETD7, SF1, SF3A1, SF3A2, SF3A3, SF3B1, SF3B2, SF3B3, SF3B4, SF3B5, SF3B6, SFPQ, SFXN1, SFXN3, SGTA, SH3BGRL3, SH3D19, SH3GLB1, SH3PXD2B, SH3RF3, SHMT2, SHROOM1, SIPA1L2, SKP1, SLC12A4, SLC16A1, SLC1A5, SLC23A2, SLC25A11, SLC25A13, SLC25A22, SLC25A24, SLC25A29, SLC25A3, SLC25A4, SLC25A5, SLC25A6, SLC2A1, SLC35B2, SLC38A2, SLC39A14, SLC3A2, SLC7A5, SLFN5, SLIRP, SLK, SLTM, SMAD4, SMARCB1, SMARCE1, SMC1A, SMC3, SMCHD1, SMG9, SMIM20, SMN1, SMNDC1, SMS, SNAPIN, SND1, SNRNP200, SNRNP40, SNRNP70, SNRPA, SNRPA1, SNRPC, SNRPD1, SNRPD2, SNRPD3, SNRPE, SNRPF, SNTB1, SNU13, SNX1, SNX12, SNX2, SNX27, SNX3, SNX6, SOD1, SOD2, SON, SORBS2, SORT1, SOWAHA, SPARC, SPATS2L, SPCS1, SPCS2, SPCS3, SPEN, SPTAN1, SPTB, SPTBN1, SPTBN2, SQOR, SQSTM1, SRGAP2, SRI, SRL, SRM, SRP14, SRP54, SRP68, SRP72, SRP9, SRPRA, SRPRB, SRRM1, SRRM2, SRRT, SRSF1, SRSF10, SRSF2, SRSF3, SRSF6, SRSF7, SRSF9, SSB, SSBP1, SSR1, SSR3, SSR4, SSRP1, ST13, STARD9, STAT1, STAT3, STAU1, STEEP1, STING1, STIP1, STMN1, STOM, STOML2, STRAP, STRBP, STRN, STT3A, STT3B, STUB1, STX12, STX4, STX7, STXBP2, STXBP3, SUB1, SUCLA2, SUCLG1, SUCLG2, SUGT1, SULT1C2, SULT1C4, SUMF2, SUMO1, SUN2, SUPT16H, SURF4, SYMPK, SYNCRIP, SYNE1, SYNJ1, SYNJ2BP, SYNPO2, SYPL1, TACO1, TAF15, TAF1A, TAGLN, TAGLN2, TALDO1, TAP2, TARDBP, TARS1, TAX1BP3, TBC1D15, TBC1D2, TBC1D4, TBCA, TBCB, TBCD, TBL2, TBR1, TCEA1, TCERG1, TCF20, TCP1, TDRD7, TECR, TERF2IP, TES, TF, TFAM, TFG, TFRC, TGFB1I1, TGFBI, TGM2, THBS1, THOP1, THRAP3, THY1, TIAL1, TIMM10, TIMM13, TIMM8A, TIMM8B, TIMM9, TIMP1, TINAGL1, TIPRL, TJP1, TJP2, TKT, TLN1, TLN2, TM9SF3, TM9SF4, TMED1, TMED10, TMED4, TMED5, TMED7, TMED9, TMEM109, TMEM205, TMEM214, TMEM263, TMEM33, TMEM43, TMOD1, TMOD3, TMPO, TMSB10, TMSB4X, TMX1, TNFRSF10A, TNNC1, TNNI1, TNNT2, TNPO1, TNS1, TOLLIP, TOM1, TOMM20, TOMM22, TOMM40, TOMM70, TONSL, TOP1, TOP2B, TOR1AIP1, TOR1AIP2, TP53BP1, TP53I3, TPBG, TPD52L2, TPI1, TPM1, TPM2, TPM3, TPM4, TPP1, TPP2, TPPP, TPR, TPT1, TRA2A, TRA2B, TRAM1, TRAP1, TRAPPC3, TRAPPC4, TRIAP1, TRIM2, TRIM25, TRIM27, TRIM28, TRIM4, TRIM72, TRIOBP, TRIP10, TRIP11, TRIP6, TRMT112, TSFM, TSG101, TSLIG3A, TSLIG3B, TSN, TSPO, TST, TTC38, TUBA1A, TUBA1C, TUBA3C, TUBA4A, TUBA4B, TUBAL3, TUBB, TUBB2A, TUBB3, TUBB4A, TUBB4B, TUBB6, TUBB8, TUBGCP3, TUFM, TWF1, TWF2, TXN, TXN2, TXNDC12, TXNDC17, TXNDC5, TXNL1, TXNRD1, TYMP, U2AF1, U2AF2, UAP1, UBA1, UBA2, UBA5, UBA6, UBAP2, UBAP2L, UBE2G2, UBE2I, UBE2K, UBE2L3, UBE2M, UBE2N, UBE2V1, UBE2V2, UBE2Z, UBE3C, UBE4B, UBIAD1, UBL5, UBQLN1, UBR4, UBR5, UCHL1, UCHL3, UCHL5, UFC1, UFD1, UFL1, UFM1, UGDH, UGGT1, UGP2, ULK1, UNK, UPF1, UPP1, UQCRB, UQCRC1, UQCRC2, UQCRFS1, UQCRH, UQCRQ, URB1, URM1, USO1, USP10, USP11, USP14, USP15, USP4, USP5, UTP18, UTS2, VAMP3, VAPA, VAPB, VARS1, VASP, VAT1, VBP1, VCL, VCP, VDAC1, VDAC2, VDAC3, VIL1, VIM, VKORC1, VKORC1L1, VPS26A, VPS29, VPS35, VPS37B, VPS50, VPS52, VSNL1, VTA1, VWA8, WARS1, WASHC4, WDFY1, WDR1, WDR12, WDR77, WDR81, WIPF1, WRNIP1, XIRP1, XPNPEP1, XPNPEP3, XPO1, XPO5, XPO7, XPOT, XRCC5, XRCC6, XRN2, YAP1, YARS1, YBX1, YBX3, YES1, YIF1B, YIPF4, YIPF5, YKT6, YLPM1, YRDC, YTHDC2, YWHAB, YWHAE, YWHAG, YWHAH, YWHAQ, YWHAZ, ZC3H14, ZC3H7B, ZC3HAV1, ZFPL1, ZMPSTE24, ZNF207, ZNF706, ZWILCH, ZYX

Column: 41467_2020_19743_MOESM11_ESM.xlsx-Figure_3e-Unnamed_2
Genes (11): ACADVL, DLD, ENO1, FLNA, HADHA, HSPD1, IDH2, LMNA, MDH2, MYH9, VIM

Column: 41467_2020_19743_MOESM8_ESM.xlsx-myo_sitelvl_overlaps-first_gene
Caption: were succinylated; most (86%) were also detected in fibroblasts (Fig. 2b, c, Supplementary Data **5**)  Supplementary Data 5
Genes (93): ACAA2, ACADM, ACADVL, ACO2, ACOT1, ACOT13, ACOT2, ACOT9, ACTA2, ACTBL2, ACTC1, AK4, ALDH18A1, ALDH1B1, ALDH7A1, ATAD3B, ATP5F1A, ATP5F1B, ATP5MG, ATP5PB, ATP5PD, ATP5PO, CFL2, COX4I1, COX5B, CS, DBT, DECR1, DLAT, DLD, ECH1, ECHDC1, ECHS1, ECI2, ENO1, ETHE1, FAHD1, FH, GAPDH, GATD3, GLS, GLUD1, GOT2, GSTK1, HADH, HADHA, HADHB, HIBCH, HSDL2, HSP90AA1, HSP90AB1, HSPA5, HSPA9, HSPD1, HSPE1, IDH2, LDHA, MDH2, MTHFD1L, MTHFD2, MYH3, NAXE, NDUFA5, NDUFA7, NDUFA9, NNT, OXCT1, PC, PDHA1, PDIA4, PGAM1, PGK1, PHB1, PHB2, PITRM1, PKM, PNPT1, SDHA, SFXN3, SHMT2, SLC25A24, SLC25A3, SLC25A4, SLC25A5, SLC25A6, SOD2, SQOR, STOML2, SUCLG1, TRAP1, TUFM, TXNDC5, VIM
